Source: Rummagene, which extracts columns of genes from supplementary tables. Genes are given as human symbols even where the study used another organism, and not in the table's order.

Genes (14): CCNA2, CCNF, CDC20, CDK1, CDK2, CENPE, DLGAP5, FOXM1, KIF11, KIF23, MKI67, PLK1, TOP2A, TPX2
Column: fimmu-14-1038651.nxml--Proteins
Caption: 14 predominant proteins were established in the core network ( Figure 3B ) ( **Table 1**)  Topological parameters of 14 preponderant proteinsCDK1CCNA2PLK1CDC20KIF23TOP2ACENPEFOXM1DLGAP5MKI67TPX2KIF11CCNFCDK2

Paper: PMC10076552
